Paper: PMC12032141
Gene lists read by software from the paper's tables and supplementary files (Rummagene). Names were converted to human gene symbols, whatever the organism studied; row order is not kept.

Column: 41598_2025_99144_MOESM2_ESM.xlsx-Supplementary_Table_1-Supplementary_Table_1_A_total_of_1_045_lipid_metabolism-related_genes
Genes (1039): AACS AADAT ABCA1 ABCB11 ABCB4 ABCC1 ABCC3 ABCD1 ABCG5 ABCG8 ABHD3 ABHD4 ABHD5 ACAA1 ACAA2 ACACA ACACB ACAD10 ACAD11 ACADL ACADM ACADS ACADSB ACADVL ACAT1 ACAT2 ACBD4 ACBD5 ACBD6 ACBD7 ACER1 ACER2 ACER3 ACHE ACLY ACO2 ACOT1 ACOT11 ACOT12 ACOT13 ACOT2 ACOT4 ACOT6 ACOT7 ACOT8 ACOT9 ACOX1 ACOX2 ACOX3 ACOXL ACP6 ACSBG1 ACSBG2 ACSF2 ACSF3 ACSL1 ACSL3 ACSL4 ACSL5 ACSL6 ACSM3 ACSM6 ACSS1 ACSS3 ADCY1 ADCY2 ADCY3 ADCY4 ADCY5 ADCY6 ADCY7 ADCY8 ADCY9 ADH1A ADH1B ADH1C ADH4 ADH5 ADH6 ADH7 ADIPOQ ADIPOR1 ADIPOR2 ADORA1 ADPRM ADRB1 ADRB2 ADRB3 ADSL AGK AGMO AGPAT1 AGPAT2 AGPAT3 AGPAT4 AGPAT5 AGPS AGRP AGT AHR AHRR AKR1A1 AKR1B1 AKR1B10 AKR1B15 AKR1C1 AKR1C2 AKR1C3 AKR1C4 AKR1D1 AKT1 AKT2 AKT3 ALAD ALAS1 ALB ALDH1A1 ALDH1B1 ALDH2 ALDH3A1 ALDH3A2 ALDH3B1 ALDH3B2 ALDH7A1 ALDH9A1 ALDOA ALOX12 ALOX12B ALOX15 ALOX15B ALOX5 ALOX5AP ALOXE3 ALPI AMACR ANGPTL3 ANGPTL4 ANGPTL8 ANKRD1 AOC3 APEX1 APOA1 APOA2 APOA4 APOA5 APOB APOC1 APOC2 APOC3 APOE APOH AQP7 ARF1 ARF3 ARNT ARNT2 ARSA ARSB ARSD ARSF ARSG ARSH ARSI ARSJ ARSK ARSL ARV1 ASAH1 ASAH2 AUH AWAT1 AWAT2 B3GALNT1 B4GALNT1 B4GALT6 BAAT BCHE BCKDHB BDH1 BDH2 BLVRA BMAL1 BMPR1B BMX BPHL CA2 CA4 CA6 CAMKK2 CARM1 CAV1 CBR1 CBR3 CBR4 CCNC CD1D CD36 CDIPT CDK19 CDK8 CDS1 CDS2 CEL CEPT1 CERK CERS1 CERS2 CERS3 CERS4 CERS5 CERS6 CERT1 CETP CGA CH25H CHAT CHD9 CHKA CHKB CHPT1 CHUK CIDEA CIDEC CLOCK CLPS COMT CPNE1 CPNE3 CPNE6 CPNE7 CPOX CPT1A CPT1B CPT1C CPT2 CPTP CRAT CREBBP CRLS1 CROT CRYZ CSNK1G2 CSNK2A1 CSNK2A2 CSNK2B CTSA CUBN CYP11A1 CYP11B1 CYP11B2 CYP17A1 CYP19A1 CYP1A1 CYP1A2 CYP1B1 CYP21A2 CYP24A1 CYP27A1 CYP27B1 CYP2B6 CYP2C19 CYP2C8 CYP2C9 CYP2D6 CYP2E1 CYP2J2 CYP2R1 CYP2U1 CYP39A1 CYP3A4 CYP3A5 CYP3A7 CYP3A7-CYP3A51P CYP46A1 CYP4A11 CYP4A22 CYP4B1 CYP4F11 CYP4F2 CYP4F22 CYP4F3 CYP4F8 CYP51A1 CYP7A1 CYP7B1 CYP8B1 D2HGDH DBI DDHD1 DDHD2 DECR1 DECR2 DEGS1 DEGS2 DGAT1 DGAT2 DGAT2L6 DGKA DGKB DGKD DGKE DGKG DGKH DGKI DGKK DGKQ DGKZ DHCR24 DHCR7 DHRS7B DLD DLST DPEP1 DPEP2 DPEP3 EBP ECH1 ECHS1 ECI1 ECI2 EHHADH ELOVL1 ELOVL2 ELOVL3 ELOVL4 ELOVL5 ELOVL6 ELOVL7 ENO2 ENO3 ENPP2 ENPP6 ENPP7 EP300 EPHX1 EPHX2 ERP29 ESRRA ESYT1 ESYT2 ESYT3 ETFDH ETNK1 ETNK2 ETNPPL FA2H FAAH FAAH2 FABP1 FABP12 FABP2 FABP3 FABP4 FABP5 FABP6 FABP7 FABP9 FADS1 FADS2 FAM120B FAR1 FAR2 FASN FDFT1 FDPS FDX1 FDX2 FDXR FH FHL2 FIG4 FITM1 FITM2 FMO1 G0S2 G6PC1 G6PC2 G6PC3 GABARAPL1 GAD2 GAL3ST1 GALC GAPDHS GBA1 GBA2 GC GCDH GDE1 GDPD1 GDPD3 GDPD5 GGPS1 GGT1 GGT5 GK GK2 GK3 GLA GLB1 GLB1L GLIPR1 GLTP GLUL GLYCTK GM2A GNAI1 GNAI2 GNAI3 GNAS GNPAT GOT2 GPAM GPAT2 GPAT3 GPAT4 GPCPD1 GPD1 GPD1L GPD2 GPS2 GPX1 GPX2 GPX3 GPX4 GPX5 GPX6 GPX7 GPX8 GRHL1 GRHPR GSTM4 GSTZ1 H2AZ1 HACD1 HACD2 HACD3 HACD4 HACL1 HADH HADHA HADHB HAO2 HCCS HDAC3 HELZ2 HEXA HEXB HIBCH HILPDA HMGCL HMGCLL1 HMGCR HMGCS1 HMGCS2 HPGD HPGDS HSD11B1 HSD11B2 HSD17B1 HSD17B10 HSD17B11 HSD17B12 HSD17B13 HSD17B14 HSD17B2 HSD17B3 HSD17B4 HSD17B6 HSD17B7 HSD17B8 HSD3B1 HSD3B2 HSD3B7 HSDL2 HSP90AA1 HSPH1 HTD2 IDH1 IDH3B IDH3G IDI1 IDI2 IKBKB IKBKG IL4I1 ILK INMT INPP4A INPP4B INPP5D INPP5E INPP5F INPP5J INPP5K INPPL1 INS INSIG1 INSIG2 INSR IRS1 IRS2 IRS4 JAK2 JMJD7-PLA2G4B KDSR KMT5A KPNB1 LBR LCAT LCLAT1 LDHA LDLR LDLRAP1 LEP LEPR LGALS1 LGMN LHB LIPA LIPC LIPE LIPF LIPG LIPH LIPI LPA LPCAT1 LPCAT2 LPCAT3 LPCAT4 LPGAT1 LPIN1 LPIN2 LPIN3 LPL LRP1 LRP2 LRPAP1 LRTOMT LSS LTA4H LTC4S LYPLA1 LYPLA2 MAOA MAPK10 MAPK8 MAPK9 MAPKAPK2 MBOAT1 MBOAT2 MBOAT7 MBTPS1 MBTPS2 MCAT MCEE MDH1 MDH2 ME1 MECR MED1 MED10 MED11 MED12 MED13 MED13L MED14 MED15 MED16 MED17 MED18 MED19 MED20 MED21 MED22 MED23 MED24 MED25 MED26 MED27 MED28 MED29 MED30 MED31 MED4 MED6 MED7 MED8 MED9 METAP1 MFSD2A MGLL MID1IP1 MIF MIGA1 MIGA2 MIX23 MLYCD MMAA MMP1 MMUT MOGAT1 MOGAT2 MOGAT3 MORC2 MSMO1 MTF1 MTM1 MTMR1 MTMR10 MTMR12 MTMR14 MTMR2 MTMR3 MTMR4 MTMR6 MTMR7 MTMR8 MTMR9 MTOR MTTP MVD MVK MYLIP NBN NCAPH2 NCEH1 NCOA1 NCOA2 NCOA3 NCOA6 NCOR1 NCOR2 NDUFAB1 NEU1 NEU2 NEU3 NEU4 NFKB1 NFKBIA NFKBIB NFKBIE NFYA NFYB NFYC NPAS2 NPC1 NPC1L1 NPC2 NPR1 NPY NPY1R NR1D1 NR1H2 NR1H3 NR1H4 NRF1 NSDHL NTHL1 NUDT19 OCRL ODC1 OLAH OLR1 ORMDL1 ORMDL2 ORMDL3 OSBP OSBPL10 OSBPL1A OSBPL2 OSBPL3 OSBPL5 OSBPL6 OSBPL8 OSBPL9 OSTC OXCT1 OXCT2 OXSM PAFAH1B1 PAFAH1B2 PAFAH1B3 PAFAH2 PCBD1 PCCA PCCB PCK1 PCK2 PCSK9 PCTP PCYT1A PCYT1B PCYT2 PDE3B PDHA1 PDHB PDPK1 PECR PEMT PEX11A PGS1 PHOSPHO1 PHYH PI4K2A PI4K2B PI4KA PI4KB PIAS4 PIK3C2A PIK3C2B PIK3C2G PIK3C3 PIK3CA PIK3CB PIK3CD PIK3CG PIK3R1 PIK3R2 PIK3R3 PIK3R4 PIK3R5 PIK3R6 PIKFYVE PIP4K2A PIP4K2B PIP4K2C PIP4P1 PIP5K1A PIP5K1B PIP5K1C PISD PITPNB PITPNM1 PITPNM2 PITPNM3 PLA1A PLA2G10 PLA2G12A PLA2G12B PLA2G15 PLA2G1B PLA2G2A PLA2G2C PLA2G2D PLA2G2E PLA2G2F PLA2G3 PLA2G4A PLA2G4B PLA2G4C PLA2G4D PLA2G4E PLA2G4F PLA2G5 PLA2G6 PLA2G7 PLA2R1 PLAAT1 PLAAT2 PLAAT3 PLAAT4 PLAAT5 PLB1 PLBD1 PLD1 PLD2 PLD3 PLD4 PLD6 PLEKHA1 PLEKHA2 PLEKHA3 PLEKHA4 PLEKHA5 PLEKHA6 PLEKHA8 PLIN1 PLIN2 PLIN3 PLIN4 PLIN5 PLPP1 PLPP2 PLPP3 PLPP4 PLPP5 PLPP6 PLTP PMVK PNLIP PNLIPRP1 PNLIPRP2 PNLIPRP3 PNPLA2 PNPLA3 PNPLA4 PNPLA5 PNPLA6 PNPLA7 PNPLA8 POMC PON1 PON2 PON3 PPARA PPARD PPARG PPARGC1A PPARGC1B PPM1L PPP1CA PPP1CB PPP1CC PPT1 PPT2 PRDX6 PRKAA1 PRKAA2 PRKAB1 PRKAB2 PRKACA PRKACB PRKACG PRKAG1 PRKAG2 PRKAG3 PRKCQ PRKD1 PRKD2 PRKD3 PRKG1 PRKG2 PRXL2B PSAP PSME1 PTDSS1 PTDSS2 PTEN PTGDS PTGER3 PTGES PTGES2 PTGES3 PTGIS PTGR1 PTGR2 PTGS1 PTGS2 PTPMT1 PTPN11 PTPN13 PTPRG PTS RAB14 RAB4A RAB5A RAN RAP1GDS1 RDH11 RDH16 REEP6 RELA RETSAT RGL1 RORA RUFY1 RXRA RXRB RXRG S100A10 SACM1L SAMD8 SAR1B SBF1 SBF2 SC5D SCAP SCARB1 SCD SCD5 SCP2 SDHA SDHC SDHD SEC23A SEC24A SEC24B SEC24C SEC24D SELENOI SERINC1 SGMS1 SGMS2 SGPL1 SGPP1 SGPP2 SIN3A SIN3B SLC10A1 SLC10A2 SLC22A5 SLC25A1 SLC25A17 SLC25A20 SLC27A1 SLC27A2 SLC27A3 SLC27A4 SLC27A5 SLC27A6 SLC2A1 SLC2A4 SLC44A1 SLC44A2 SLC44A3 SLC44A4 SLC44A5 SLCO1A2 SLCO1B1 SLCO1B3 SMARCD3 SMPD1 SMPD2 SMPD3 SMPD4 SMS SOAT1 SOAT2 SOCS3 SORBS1 SORT1 SP1 SPHK1 SPHK2 SPTLC1 SPTLC2 SPTLC3 SPTSSA SPTSSB SQLE SRD5A1 SRD5A2 SRD5A3 SREBF1 SREBF2 STAR STARD10 STARD3 STARD3NL STARD4 STARD5 STARD6 STARD7 STAT3 STK11 STS SUCLA2 SUCLG1 SUCLG2 SULT1E1 SULT2A1 SULT2B1 SUMF1 SUMF2 SUMO2 SYNJ1 SYNJ2 TBL1X TBL1XR1 TBXAS1 TDO2 TECR TECRL TGS1 THEM4 THEM5 THRAP3 THRSP TIAM2 TIPE1 TIPE2 TIPE3 TKFC TM7SF2 TMEM86B TNF TNFAIP8 TNFRSF1A TNFRSF1B TNFRSF21 TP53INP2 TPTE TPTE2 TRADD TRAF2 TRIB3 TSHB TSHR TSPO TSPOAP1 TXNRD1 UBC UBE2I UBE2L6 UCP1 UGCG UGDH UGT1A1 UGT1A10 UGT1A3 UGT1A4 UGT1A5 UGT1A6 UGT1A7 UGT1A8 UGT1A9 UGT2A1 UGT2A2 UGT2A3 UGT2B10 UGT2B11 UGT2B15 UGT2B17 UGT2B28 UGT2B4 UGT2B7 UGT8 UROD UROS VAC14 VAPA VAPB VDAC1 VDAC2 VDAC3 VDR VNN1 YWHAH

Column: 41598_2025_99144_MOESM3_ESM.docx-0-ALOX5
Genes (8): ACACB ADH1A ALOX5 CD36 CERS4 CRAT GAPDH PDE3B

Column: 41598_2025_99144_MOESM4_ESM.docx-0-Gene
Genes (11): ACACB ACAT1 ADCY1 ADH1A ALOX5 CD36 CERS4 CRAT EPHX2 GPD1 PDE3B

Column: 41598_2025_99144_MOESM5_ESM.docx-0-gene
Genes (7): ACACB ADH1A ALOX5 CD36 CERS4 CRAT PDE3B

Column: 41598_2025_99144_MOESM6_ESM.xlsx-Supplementary_Table_5-Unnamed_1; 41598_2025_99144_MOESM6_ESM.xlsx-Supplementary_Table_5-Unnamed_2
Genes (13): CD160 CD244 CD96 CSF1R CTLA4 IL10 IL10RB KIR2DL1 LAG3 LGALS9 NECTIN2 PDCD1 TIGIT

Column: 41598_2025_99144_MOESM7_ESM.xlsx-Supplementary_Table_6-Unnamed_1; 41598_2025_99144_MOESM7_ESM.xlsx-Supplementary_Table_6-Unnamed_2
Genes (23): CD27 CD276 CD28 CD40LG CD48 CD70 CXCR4 ENTPD1 HHLA2 IL6R KLRC1 KLRK1 LTA STING1 TMIGD2 TNFRSF13B TNFRSF13C TNFRSF17 TNFRSF8 TNFSF14 TNFSF18 TNFSF4 TNFSF9

Column: 41598_2025_99144_MOESM8_ESM.xlsx-Supplementary_Table_7-Unnamed_1; 41598_2025_99144_MOESM8_ESM.xlsx-Supplementary_Table_7-Unnamed_2
Genes (15): CCL14 CCL16 CCL17 CCL2 CCL20 CCL21 CCL22 CCL23 CCL25 CCL5 CXCL12 CXCL13 CXCL17 CXCL5 CXCL9
